Gene lists read by software from the paper's tables and supplementary files (Rummagene). Names were converted to human gene symbols, whatever the organism studied; row order is not kept.

Genes (5): GRB2, SRC, ESR1, HSP90AA1, EGFR
Column: main.nxml-Table_4-Core_targets

Genes (280): CASP1, ABO, EGFR, FGFR1, GRB2, AKR1C2, GSTM2, CDK6, HEXB, TTPA, SULT1E1, TNNC1, ADAM33, ABCC1, CFB, XIAP, RIDA, FGF1, PLA2G2A, REN, FECH, HADH, MMP12, DUT, FGFR2, PIM1, F11, HSD17B1, AKR1C3, IGF1R, LCK, BHMT, FABP7, TTR, TRDMT1, PDK2, PPP5C, PIK3CG, SEC14L2, AMY1C, AMY2A, AMD1, WAS, PARP1, MDM2, CYP2C8, GSR, ACP3, ALDH2, HCK, CCNA2, ERBB4, GART, NR1I2, NR1H2, DHFR, KIF11, ITK, TPSB2, CASP3, AKR1C1, PIK3R1, ESRRA, FKBP1A, PYGL, MAP2K1, PROCR, ARSA, MET, ALB, BLVRB, SORD, TGFB2, CTSS, AR, CTSK, BCHE, AMY1A, MMP2, BST1, UCK2, LCN2, KAT2B, EIF4E, PTPN11, RXRA, ITGAL, TGM3, CMA1, SRC, KDR, TRAPPC3, MTHFD1, GSK3B, FKBP1B, AMY1B, AURKA, HSPA8, MAPKAPK2, FDPS, HNF4G, FNTA, NQO1, PGR, BIRC7, AKR1B1, TPH1, CBR1, CDK2, TPO, PRDX5, RARB, GSTT2B, ALAD, PPARA, CDA, MMP8, F10, EPHX2, MAPK14, ABL1, ACADM, MAOB, THRB, PPARG, PCTP, ESRRG, MTAP, MAPK1, OAT, RARA, CBS, JAK3, DUSP6, F7, MMP9, TK1, HDAC8, PTPN1, STS, PDPK1, FABP4, F2, IL4, CDK5R1, JAK2, TPI1, ZAP70, MMP13, NMNAT1, RFK, TEK, PRKCQ, GC, BCAT2, CSK, GSTA1, CTSG, MMP3, KIT, GLO1, NR1H3, LGALS3, FGG, MAPK10, MIF, PPARD, AKT2, CES1, SYK, ACE, CHIT1, CA1, FABP5, MME, NQO2, HNMT, ESR1, RARG, GM2A, EPHB4, INSR, CASP7, PDE3B, SULT2A1, CFD, GATM, OTC, FABP3, RXRB, DTYMK, ADK, GPI, PLK1, HMGCR, NR3C1, ELANE, FKBP3, CRABP2, PADI4, NR3C2, CTNNA1, PDE5A, HSD11B1, CA2, CCNT1, CYP19A1, LYZ, DCK, INPP5A, ABCC4, APOA2, BMP2, PNMT, RBP4, LTA4H, PGF, PPIA, KYAT1, NOS3, DPP4, HPN, FOLH1, ADAM17, BCL2L1, SHMT1, TMPRSS11D, NT5M, SHBG, PAH, ACAT1, DCPS, IVD, MAPK8, SERPINA1, HSP90AB1, NR1H4, SDS, HMOX1, SULT2B1, GSTA3, THRA, ADH5, SETD7, CTSF, YARS1, PCK1, HSP90AA1, VDR, PRKACA, PPP1CC, ANXA5, CTSB, BACE1, CHEK1, RORA, DHODH, CDK7, PDE4B, SOD2, TGFBR1, DPEP1, TYMS, NR1I3, FABP6, PDE4D, MAOA, GCK, WARS1, STAT1, ABCB1, GSTP1, PSAP, ARG1, CYP2C9, IGF1, S100A9, GSTM1, ADH1C, IL2
Column: mmc1.xlsx-Sheet1-Potential_molecular_targets_of_PFOS

Genes (2413): VCAM1, GJA5, GFM1, HSPA8, PDGFB, F2R, SLC12A6, PEX12, SALL1, HLA-A, IL33, VPS33B, DNAH1, HSD11B2, ANKS6, POLR3B, TREM1, CCR3, CCL22, IRS1, KCNE2, CERS1, JUN, CD14, MT-ND5, BBS7, STXBP1, ANKRD26, LRBA, SOX11, SFTPA1, TWIST1, HLA-C, GFAP, PMPCA, WDR45, DEF6, LIFR, FGF3, GM2A, CD163, CFAP418, ZIC3, SLC6A8, SIRT3, REST, SPINK5, ABCA3, SP7, PLS3, BMP2, LTA, TUBA4A, SLC4A1, VPS33A, MYPN, TFAP2B, CXCR2, THPO, PNPLA2, CNTNAP2, SLC22A4, UCHL1, RAB39B, ABHD5, CST3, HRAS, SLC25A13, G6PC1, SLPI, RNF216, VTN, COL4A4, COX10, SQSTM1, CUBN, GNE, MAN2B1, MVK, TNNT2, LIMK1, AKT2, HYCC1, COL4A1, CXCL12, CD46, ETV6, STAT4, CFHR1, COL5A1, IL2, IGHMBP2, ASCC1, LAMA3, VIPAS39, FOXO3, ELP1, SDHA, RSPH3, PDE4B, CD55, TET2, GIGYF2, THBS1, BCR, DPYD, PNPLA3, NCSTN, ASXL1, NR2F2, NDP, ATL1, MUC5AC, SCN9A, ZNF423, CCK, ANG, AGTR1, PEX10, PLAT, NDUFA13, TIMM8A, ADA2, EPOR, MAGEL2, PTPN22, CXCL1, GATA5, SLC11A2, PTCH1, GMPPB, MUC16, ARL13B, OTC, AHR, SMAD2, SCN8A, SLC2A10, MX1, PROC, SMARCA4, MYO5A, KRAS, COX5A, DHCR24, NKX2-1, GLI1, TUBB, MET, HYLS1, DNM2, HLA-DQA1, CD36, TUBB3, FKBP10, GUCY2C, FPR1, CCL5, TIMP1, CHIT1, ATP4A, CSF3, TBX5, MGP, F10, HNRNPH2, YARS1, PTS, MT-ND3, SLC6A4, TULP1, GAN, LIG1, MNX1, VPS13C, PKD1, L2HGDH, EPAS1, TRAF3, ALG8, GCH1, CEP120, MAF, BSND, NDUFAF2, APOC3, LCA5, SP1, TG, TKT, ALG12, HSPG2, SERPINF1, ERBB4, PALB2, FGF10, HTT, PLP1, ADAMTS13, PHKG2, IL7R, EIF2B1, HMOX1, C3, HSD3B2, HGF, HPRT1, GJB1, RBM20, TPI1, CYBC1, MLH1, CCL18, TUBB4A, RNASE3, HSPD1, GFRA1, FARSB, ALDOA, STK4, IFT122, ODAD3, GPX3, OPTN, CASP9, LIG3, NPM1, PMM2, FLNB, NR3C1, CYP2C9, CSF2, FTO, COL18A1, MBL2, INVS, OCA2, MMUT, CHRM1, MYH11, DNAAF4, PPBP, CX3CR1, CORO1A, FKBP14, SOS1, MYBPC3, LOX, HSPA1A, NUP98, ETFA, SMAD9, RARA, IL17RA, STAT6, SOX2, BCL11A, ITGAL, CDKL5, CACNA1C, CRX, GFER, MYCN, RAB32, SMARCAL1, JPH3, PIK3CA, BCKDHA, POFUT1, ITGAX, MTRFR, MUC5B, WDR35, CLCN1, AGTR2, HAMP, PSEN1, ADAM33, CYP11A1, NF1, SLC2A2, ATP7B, PTPN11, POMGNT1, PPT1, ITGA3, EWSR1, MYH7, ERCC3, ENO1, PDE5A, CAMP, COL11A1, IKBKB, SEMA3C, PRKCA, IL23A, LYST, CC2D2A, TRMU, ABCB4, PPP1CB, CXCR1, SOCS1, EPRS1, TSLP, SLC12A3, RNASEH2A, ALK, COL4A2, SGPL1, SBDS, PCSK1, GPC3, OTULIN, RPS26, CAPN1, SETX, FKBP5, GCG, CALM3, MKKS, ANXA11, PRDM8, RPGRIP1L, LPIN2, SCGB3A2, IFT140, DNAAF5, POU5F1, RSPH1, SLC34A3, NAT2, TERT, CXCR4, SLC1A3, TBP, DNAAF19, DCN, PEX7, KRT7, PHYH, F13A1, SLC26A2, AGRN, CHRNA5, TLR4, UGT1A1, IL16, NARS2, CEBPA, SIGMAR1, CACNA1A, UMOD, SPI1, PSTPIP1, BRCA1, IDH2, RCBTB1, EHMT1, CCDC88C, PAX5, CCL4, G6PC3, CACNA1G, SPRED1, DOCK6, TGFBR2, BTK, FLNC, CCL3, PNPLA6, IL12B, PDE4A, ADAM10, PARP1, IL6ST, GRHPR, CTLA4, CD38, PDP1, NODAL, SPR, DRD1, G6PD, GLDC, NFKB1, BLM, ABCB11, AKT1, TGFB3, CD27, WRN, CHRNA1, MAOB, AIP, HOXD10, PPARG, ALMS1, MITF, DNA2, FLT3, NTRK3, PDE4D, KCNH2, PRKAR1A, TSC2, CDKN1B, FANCI, DSG1, TBC1D24, USH2A, ACP5, TIMP3, NPC1, SREBF1, BCS1L, FOXH1, FMO2, ABCC9, MLYCD, FLT1, ATP1A2, WDR19, ECHS1, LMBRD1, POLR3A, APOA5, CTC1, STN1, NALCN, SLC39A13, BMPR1B, EPM2A, PDGFRB, MAPKBP1, ELOVL4, HEXB, MAOA, ERCC6, LTBP2, DVL3, SAG, TCAP, EIF2B2, CD68, GSTM1, ADSL, DEFB4A, CHI3L1, AGER, APP, CASP1, ABCA7, DGKE, USB1, GNAO1, INAVA, MMP12, BBS1, IRAK1, SLC19A3, IL37, SFTPD, TCN2, GYPA, KRT8, PLCE1, RAB27A, CD86, RAD51, IFNG, PFN1, SDHC, RPS27A, IGFBP3, NEK1, ARHGAP31, SLC9A6, ITK, ZEB1, A2M, VEGFA, APC, MORC2, NHEJ1, IL2RB, BMAL2, MMP9, IL18, NCAM1, ANXA5, GALC, BRIP1, DLD, PANK2, MAP2K1, ASCL1, FOS, SPARC, SLCO1B1, ADRB3, CAV3, MYL2, PROS1, CD80, DLEC1, GLUL, PKHD1, HPS3, FHL1, CSF3R, MMP2, MCL1, ITGA2B, EPHX1, PHKB, PYGL, TBX20, EYA1, H3-3B, NOD2, KEL, SH2D1A, PRDX1, STX11, VIP, CDKN2B, SEC63, ACVR2B, ETFDH, ICOS, SP140, MT-CO2, SNCA, ISCU, SLC18A2, KMT2A, PIK3CB, GJB2, MT-CYB, GNB1, FGFR2, GRN, SLC25A46, WT1, PRSS1, PTGDR2, POLG2, FA2H, TPM2, SLC1A2, PTK2, IBA57, CD209, PTPRD, TRPS1, KDM1A, ARNT2, CCN2, ATXN3, PDGFRA, IFNA1, CFTR, MDM2, PRKG1, NDUFS3, COQ8B, SERPING1, SMC1A, IFNL3, DNMT1, KCND3, WNT5A, EVC2, FRAS1, ATP5F1A, ENTPD1, ADIPOQ, DRC2, PLN, GNPAT, MOG, PLCG2, FCGR3B, IFT56, TLR2, TMEM43, GNAS, BLK, SLC13A5, EGR2, ATP13A3, TMEM107, HADHB, PTEN, GATA1, NHLRC1, EXT1, ASL, DARS2, CYBB, BRCA2, RPL11, NEU1, PEPD, SLC7A7, RARS2, BACH2, DNAAF3, NFU1, IL1RN, MT-ND2, ACTC1, GUSB, CD28, APOA2, HYDIN, CHCHD10, NDUFA10, SERPINA3, CYP7A1, HSP90AA1, XRCC4, TMPO, AICDA, LAMB3, ADAR, IQCB1, MRE11, SUMF1, MBTPS2, IGF2R, C4B, MIF, RAB7A, SERPINA1, IL3, CRELD1, MRAS, TGFA, ABCB7, COL5A2, PFKM, SURF1, CASP10, DEFB1, FIP1L1, PTPRC, ZMPSTE24, FBLN5, DVL1, PPOX, ETHE1, CENPF, FLCN, GAMT, CD81, TAC1, SGCA, SMAD6, SACS, MFSD8, CDC42, FOXJ1, U2AF1, SYP, IKBKG, IL1B, COLQ, LTF, SELL, CEACAM3, VCL, BTNL2, SGSH, FANCB, HLA-DPB1, CAVIN1, MEF2C, DNAJC5, PDHB, ATRX, SPINT2, COQ9, OTX2, ABCD4, CCL11, ANGPT2, CALCA, CFI, SLC25A15, TFAP2A, ANO5, TFR2, CDK5, CLEC7A, ILK, XRCC2, SELP, GALK1, MARS1, SELENON, DICER1, ACADS, VCP, GFI1, PIGA, MTTP, NDUFAF6, CAT, ADRB1, MSN, TTN, ARSB, IFT172, HAVCR2, DRC1, IHH, DNMT3B, PRX, LARS2, ALDH3A2, FREM1, HCRT, PIK3R2, UCP2, GSS, VPS13B, PNP, COL4A3, CTNNB1, ATXN2, GRP, GSN, IL2RA, BMP7, MPL, KCNJ5, KCNK3, FGF17, IGF2, FYN, PLOD2, CCR4, XPA, SCN10A, ABCD1, TF, SMARCB1, SOD1, GPI, CYP2C8, FAH, PHOX2B, EFL1, CAV1, AXL, SYNJ1, TRPC6, ZBTB24, PAX2, STXBP2, MYH3, EDNRB, CCR2, CAPN3, PPM1K, ALDOB, LTBP1, NFE2L2, TFAM, FOXF1, ABCG5, CYP17A1, NRG1, WHRN, PRPS1, CTSA, ABCC6, NOS2, TOR1AIP1, MTOR, SMN2, ANO1, PYGM, WNT3, TPMT, PIEZO1, IFT81, PON2, DSTYK, HBB, SOX10, LAMP2, MPZ, CCDC40, RHCE, AGA, AXDND1, NDUFS6, NRXN1, NPHP4, MEFV, VCAN, CPT2, TRIM63, P2RX7, TREX1, CTSS, LMNA, PIK3CD, SEC61A1, PMS2, PEX13, LAMA5, DDR2, MKS1, PIGN, CYP2C19, HSD17B10, HDAC4, FANCA, COL2A1, ITGB3, HIBCH, TRNT1, NEK8, HABP2, NQO1, FAN1, AKT3, EP300, ATP6V0A2, SLC26A1, GDNF, PHF6, RPS19, SRCAP, PIM1, PTGS2, PKD1L1, HSPA4, FOXRED1, IL12RB2, MYH9, TLR7, TTC21B, ATRIP, GDAP1, LRSAM1, SFTPB, ELAC2, SOX9, CYP27A1, DBT, BARD1, ITGA2, PRSS2, PTH, RIPK1, SLC51B, POLG, SUCLA2, ACVR1, ABCB1, RANBP2, CASR, OAT, BBS10, AQP1, XPO1, FAM111B, TRPM4, ARL6, ERBB2, TBX4, SLC26A9, RUNX1, DPP9, PIK3R1, CNTNAP1, MAPK3, SOCS3, SCARB2, MYD88, DNAAF6, AFF4, MYOCD, CDH23, MUC2, CSF1R, NEK9, FBXO7, BMPR2, ACTN4, HYKK, EIF2AK3, IGH, NFKB2, TNFRSF1A, CEP104, PECAM1, CCR5, EFEMP1, DNM1L, IGFBP2, COL6A2, TTC7A, SERPINH1, IL1A, IFT54, SLC30A10, SLC2A1, CEACAM5, LPL, TAMM41, PLG, VAC14, RNASET2, NIPBL, ALDH18A1, TYMS, HDAC6, CDH2, SCO2, HLA-G, MASP2, MT-ND1, PARN, CRB2, SCT, HYAL1, SHOC2, LRP4, VPS13D, MANBA, SLC29A3, LCK, XDH, IDUA, PLAUR, RBPJ, PRKCG, ASS1, ACE, FADD, FOXO1, PGAM2, MB, LMOD1, STAR, ACHE, FCGR2B, GYG1, NR3C2, STX3, AARS1, SFRP4, PRKD1, GAPDH, NDUFV1, TNFRSF1B, HSPA1B, LDB3, HNF1B, INSR, JAK3, ICAM1, SI, CDK4, CSTB, C9orf72, VPS35, PTH1R, ATP7A, CACNA2D1, SF3B1, EPX, CFAP298, CSRP3, HSP90AB1, POSTN, HHIP, CARMIL2, LRP5, TRPV1, LMX1B, KRT18, AKAP9, CPT1A, NKX2-6, ADORA2A, STAT3, FGA, GBA1, BIRC3, SYNE1, SNCB, DNAH9, F7, PDX1, AR, DHFR, GLIS2, CYP19A1, PRNP, KL, NCF1, EIF2AK4, SPG7, BCOR, PTGS1, CARD9, MT-ATP8, TBCK, MS4A1, UBA1, XIAP, FOXC2, MID1, ENPP1, ALG1, BCKDHB, GSTT1, DMD, BSG, EIF2B3, IL33R, SELPLG, GNAQ, KCNE1, BMP1, ORAI1, TRIM32, NSD1, VHL, IFNGR1, TGFB2, SYNE2, NPHS1, WNT7B, TMEM216, TYMP, SLC9A3, ASPA, SH2B3, PIK3C2A, CD8A, PTGIS, LCN2, HTR1A, GGT1, PIK3CG, ALDH5A1, TWNK, DNAJC13, ADAMTS2, INPP5E, NOS1, GATA2, STAT5A, GATA4, SOD2, ACE2, ALG6, IL6R, KCNN4, SGCD, FUT2, ERCC4, SMO, CLN3, ALB, FOXG1, ACADM, USH1C, ALS2, SNRPN, RRAS, NR0B1, MMAB, TRAF3IP2, DYM, TYR, DBR1, CLCN5, CLN6, CLN5, CRP, WNT4, FANCC, ARCN1, IL10RB, DHDDS, RAC1, FMO3, ATP2A2, FN1, CLDN1, P4HB, IGFBP1, RAD50, ACTB, CRH, SLC10A1, TCTN2, DYRK1A, MMP13, SLC52A3, HBA1, POGLUT1, TSPAN1, SPATA7, HTRA2, TCTN3, EIF2AK2, IL7, HLA-DPA1, BBS9, PNKP, LDLR, EXOSC3, MKI67, F12, CCL17, MMP8, PGM3, JPH2, DYNC2H1, TGM2, SDHB, LEPR, TNFSF11, SLC18A3, CXCL11, MARCKS, DYNC1H1, VIM, NT5E, NMNAT1, MMP14, FOXD3, GRB2, NDUFS4, PEX5, NFAT5, SRSF2, YAP1, TP73, MUSK, CD34, RNASEH2C, AFP, CACNA1S, C5, ATP2A1, MPV17, HMGCR, DDC, PEX3, WAS, BCL2L11, SGCG, IRF5, LAMA2, PRKACG, TOLLIP, FGFR3, MSH6, IL9, CASQ2, TNF, DKC1, OFD1, BEST1, PDE11A, ROS1, ROBO1, NOTCH2, KCNJ1, ODAD2, UNC13D, AVPR2, SLC12A1, FKRP, COL4A5, RECQL4, BSCL2, CHCHD2, SPTLC1, PUS1, CEP41, KCNA5, INPP5D, MYH14, MT-ATP6, IL5RA, GALT, CAPNS1, IL13, ERCC8, ATP12A, FOXP3, RBCK1, EIF2B4, CDKN2A, CYP2D6, RSPH9, EGFR, GCK, AFG3L2, F2, RHO, AMT, MAPK8, DSG2, HINT1, AVP, AARS2, WWOX, TNFRSF11A, CCND3, PEX19, PIGL, ABL1, DHX16, NBN, PHKA1, TNNI3K, HMBS, DZIP1L, TCF4, CYP2R1, MEGF10, IRAK4, P3H1, YARS2, PDHA1, CALR, HSPB3, PKD2, CARD11, ISG15, RRM2B, TMEM231, HSPB8, ACVRL1, HMGA2, MTFMT, ARHGDIA, DNASE1L3, CBL, TOMM40, PRDM16, DUOX2, B9D2, ZMYND10, EFEMP2, IL2RG, MTMR2, CHRNA3, SLC39A8, PTHLH, TRIP11, ATF4, FBXW7, KRT19, SLC22A5, WFS1, NPC2, RPGRIP1, TBX3, ACTG2, SPAST, CXCL8, DPP4, NAGA, F11, GC, VIPR2, GP1BA, WDPCP, FKTN, TAF1, ZAP70, RPS6KB1, MYOT, UBE3A, ATXN1, NOTCH1, IL6, CYP1A2, PDHX, HLA-B, SCARB1, CHRM3, TAB2, S100B, MGST1, BRAF, GDF2, ABCC4, ANKH, GLI3, C1R, CA2, MMADHC, ANGPT1, TFG, MCCC1, CDKN1C, BMP6, CXCL13, RNASEH1, COL17A1, INSL6, GNS, HPS4, GSTM3, WRAP53, MYOD1, CHRNB1, IGF1R, ITGA8, MMP7, ROCK2, HFE, PKM, LAMP1, DBH, SEMA3E, HBG2, AAAS, KIAA0586, ATG16L1, MGME1, BMPR1A, NDUFS2, GJA1, CYLD, ENG, CHUK, RAC2, MTM1, NPHS2, ALPP, SMN1, GH1, TSHR, TP53, SCO1, BUB1B, TRAF6, CADM3, SRC, CRTAP, ALOX5, AIPL1, XBP1, TOR1A, PRKAG2, ELMOD2, TCTN1, REN, ITGAM, DHCR7, ITCH, PDCD1, SIX5, CYP46A1, HAVCR1, ALAS2, ATP13A2, CYP3A5, CCND2, MECOM, NFKBIA, SIRT1, GREM1, TNFSF12, COQ2, SFTPA2, ROBO4, HSD17B4, CD274, SRP72, ALG9, AMACR, MYOZ2, MICA, MYOM1, SOS2, CREB1, CTSB, LIPA, RET, RASA2, GPX1, PEX1, COL9A3, SAA1, PCCB, SMAD7, TARDBP, BBS2, MCCC2, APOE, PACRG, UROS, RELN, CFB, IL23R, DNAJB11, SERPINE2, DNAL1, HSPA5, ITM2B, DDX3X, EHHADH, MATR3, CXCL5, NGLY1, FOLR1, RUNX2, LIG4, CTSL, BAG3, RTEL1, CSPP1, HLA-DRB1, PLD3, CS, OXTR, BICD2, LMNB1, PKLR, SMAD3, GATM, CTSK, DNAI1, PGR, CR1, TUG1, ATN1, IFT43, RPGR, TLR9, AGT, AXIN2, CRYAB, KDM6A, VDR, DNAJB2, GRIN2B, COQ4, EDN3, KMT2D, DSP, POLR2F, NOG, ATP8B1, IL1R1, POLD1, DCTN1, MALT1, PPARGC1A, LRP2, LAMC2, ARSA, ODAD1, AK2, TRPV4, TPM1, FGB, ABCC2, BBS4, EPHX2, ATIC, EZR, ATP1A3, PGM1, SLC20A2, PYCR1, JAK2, LEP, PDE3B, TGFB1, ECE1, DHTKD1, CXCL9, KDR, IL11, TCIRG1, AGL, GLB1, TXN, PDE8B, NPHP3, ERCC5, FLT4, CCND1, DKK1, FGF7, ROBO2, NOX4, SGK1, NTRK2, LRPPRC, NOX1, TNFSF10, CTSD, AURKA, POR, VIPR1, CXCR3, COL6A3, TIA1, FAM161A, PF4, HADHA, MAPK1, ERBB3, CX3CL1, EPO, STIM1, STRA6, MYO5B, CDC25A, ADCY5, IFT80, SLC6A3, CEP83, SNCAIP, TNFRSF11B, ZEB2, TBX2, RASA1, HOGA1, MAG, TACR2, AIRE, AHSG, MSH3, TPM3, FBN1, GAST, TNNT1, LTBP4, ITGB6, COL9A1, TREM2, SKIC2, TBX18, APEX1, PABPN1, NPPC, CR2, DOCK8, SLC7A9, NR1H4, CCBE1, FIG4, IL4R, NLRP3, KCNQ1, GRIP1, GNPTAB, EIF4G1, B3GAT3, APOA1, DAG1, HDAC1, GARS1, PSENEN, TBCE, RNF213, CD40, YY1, CYP21A2, PCCA, CSF1, PCSK9, MYH2, C1S, HIF1A, PDSS2, CHRNA4, OCRL, LITAF, SAMD9L, RPL36A-HNRNPH2, XYLT2, ADAMTS10, ACO2, STING1, MAP3K7, CEP290, PKP2, SPINK1, TBX21, CHRNG, KCTD7, GFPT1, NR4A2, PXDN, COX15, SPTLC2, NLRP1, FMR1, ACTN2, PSAP, MARS2, PHGDH, CPOX, KCNJ2, RYR1, ABCA4, TFRC, PPIB, AHDC1, SCN1B, NFIX, THAP1, KIF1B, ACADVL, XK, SIX2, CYP3A4, ROCK1, SIL1, IL15, SPAG1, SELE, FXN, ZNF687, CD40LG, TLR1, TLR5, IL17F, NOTCH3, HNF4A, NKX2-5, FGF23, SAR1B, SAMHD1, LBR, TSC1, KIF5A, AHI1, RHOA, ITGB1, TGIF1, BBS5, RYR2, PEX16, ACAD9, MMP1, MCOLN1, POMC, PGF, SCNN1A, ACTA2, DNAH5, NTRK1, PRKCD, FOXN1, HCN4, SOST, DNASE1, SLC26A4, CDK6, CHEK1, MT-CO3, DGUOK, PROM1, RAPSN, PNKD, CELA1, HDAC8, EDN1, MYRF, F8, APBB1, EPG5, ADM, QDPR, CLCN7, TBX1, FCGR3A, COMP, C11orf65, MUC1, NF2, CSF2RB, BBIP1, NEFL, NHP2, SARS2, TACR3, COL1A2, IRF1, GSR, SLC34A1, AMPD1, VAPB, PEX11B, APOH, PLA2G2A, NPPB, DPAGT1, TINF2, FGF9, SEPTIN9, SCNN1G, PLAU, PGK1, VRK1, XRCC1, HGSNAT, BCL6, CCR1, GZMB, HTR2A, RSPH4A, MEN1, POLR1C, CITED2, FLG, SLC34A2, RAD21, DDX41, AQP5, BTD, PRF1, IFNB1, POT1, IRF3, LIPC, IL4, SETD2, HEPACAM, PHKA2, COL12A1, CPLANE1, KCNJ10, INS, PEX14, SMAD4, HEXA, PLEC, NDUFS8, CHGA, LGALS3, CHRNE, TMEM67, ADA, KRT5, SUOX, CALB2, DOK7, GANAB, BECN1, FECH, ABCC8, KRT20, FAT4, ALOX5AP, HAX1, CD69, LPA, COL3A1, B2M, CHMP2B, SMARCA2, ALDH7A1, PEX26, TALDO1, KIF7, SH3TC2, SDC1, KIT, THBD, HMGB1, FOXP1, FBN2, GLE1, TGFBR1, DHODH, P2RY12, NDUFAF5, CDH1, NEUROG3, TSFM, BIRC5, LRP6, MMAA, TAP1, SCN4A, B3GALT6, TRB, ACAT1, MGAM, IFIH1, GALE, CYP7B1, TYROBP, MFN2, PRRT2, ACTG1, TRPA1, EPCAM, FLNA, S100A9, HSD17B13, RAG1, SUCLG1, SLC52A2, EZH2, CDKN1A, GNA11, KLK3, HP, HBA2, GLUD1, NDUFV2, TRIM2, MT-ND4L, IGFBP7, SCN5A, CLCN2, CTSC, CREBBP, MYC, COL9A2, CDH5, CTSG, GDF15, OGG1, CUL3, SLC11A1, RBP4, ATP11A, BDNF, LDHA, TRAPPC11, KAT6B, VARS2, NAF1, GSK3B, GPT, ARID1A, BCHE, SGCE, RDH12, FGFR1, TMPRSS2, FGF8, ANKRD1, PLA2G7, NDE1, GRIN1, NOTCH2NLC, ADH1C, ALAD, STUB1, CARD14, TNFRSF13B, PCDH15, IL10RA, CD59, TMEM70, TNNI3, CHRNB4, ASAH1, CIITA, NEB, COX4I1, SLC40A1, CPA1, HNF1A, SLC10A2, SLC25A20, UROD, TINCR, BGN, CYP2E1, STK11, COL7A1, ARPC1B, SCP2, COL1A1, SLC37A4, NR5A1, CACNA1F, ITPR3, CPS1, ENO3, IREB2, L1CAM, ABCG2, ATG7, ZFPM2, ACAN, SMPD1, CFP, DRD4, TACR1, IFNAR2, ACD, MECP2, BCL2L1, A2ML1, CYP11B2, LZTR1, HSPA1L, OPA1, CASP3, KCNMA1, NPHP1, PMP22, SLC16A2, CYCS, DST, SDCCAG8, MPO, NEUROD1, CCR6, FGF2, MT-CO1, SKI, TNXB, RARB, STAT5B, BCL10, ENO2, SCN2A, WNT1, SPG11, HLA-DRA, RAF1, BGLAP, SBF1, KNG1, PON1, PEX6, AXIN1, TNFRSF10A, CETP, REEP1, DYSF, DLL4, KLRK1, PRTN3, PCNA, CNGB1, RELA, PAX3, APOL1, PSMB9, ARG1, SP110, COL6A1, SDHD, STX1A, PTX3, MT-ND6, VEGFC, PAX6, ESR1, BRD4, PODXL, FTL, FANCF, PAH, PLA2G6, GPT2, ERCC2, ADCY10, EPHB4, OAS1, FASLG, EARS2, CEACAM6, ABCG8, CBS, PI4KB, FGF16, GHR, ECM1, F3, WIPF1, YWHAE, DNAJB6, LRRC56, CD44, SHBG, GATA3, ITGB2, NOP10, SGO1, BCL2, IDS, DTNA, WASHC5, NOS3, TNFAIP3, XPC, POMT2, MED12, GATA6, FAS, TJP2, SERPINI1, ATF6, FGF20, GNRH1, SST, KCNJ11, CFHR5, CHRND, SUFU, FBXL4, GLIS3, XPNPEP3, GLA, PRKACA, HSPA9, TGM1, HDAC9, DRC4, GALNS, KEAP1, FTH1, IL1RAPL2, FANCE, PTPN6, PRKDC, NLRC4, FOXC1, HPS1, TRDN, ITGA4, NRTN, MADCAM1, IL12A, SLC5A7, AQP2, CDKN3, CKMT1B, CLU, NPPA, COMT, GPX4, ELANE, MAPT, CCR7, TP63, DES, STAT1, SCN1A, CBLB, CHD7, B9D1, AIFM1, HNRNPA2B1, INF2, CALM2, COQ8A, EFTUD2, PINK1, HNMT, FANCL, NSD2, PLEKHG5, PRKN, DDB2, MT-ND4, DCDC2, ACOX1, ITPR1, MAFB, MYB, WNK1, CLCNKB, TMCO1, PSMB8, TBK1, SBF2, TNNC1, VPS45, FLVCR1, TEK, IRGM, TLR6, PITX2, IFNA2, CFH, PPARA, DRD2, PRKCSH, CYBA, SERPINC1, APOB, C4A, DNAI2, NEXN, SMC3, CD19, TH, PDSS1, LRP1, RPE65, CD70, GAA, RB1, ANK2, CD3D, LYN, CRKL, S100A8, AIMP1, KIF1A, ITGB4, NPY, SETBP1, HLA-DQB1, MMACHC, MAP2K2, MGST3, MSH2, TPP1, ADAM17, RPL5, CACNA1D, PPM1D, RETN, PRL, BMP4, DNAAF2, OPRM1, FH, SFTPC, NLRP12, WNT9B, ATP2C1, IL12RB1, IL5, C1QBP, MYO7A, GUCY1A1, AGK, EGR1, CHRM5, VKORC1, DCHS1, SNAP25, CLDN2, CYP1A1, ANXA1, ATM, HCFC1, EMD, POLE, NCF2, UBQLN2, IKZF1, IL18R1, RHD, MTHFD1, BAP1, DOLK, LRRC37A2, LRRK2, BICC1, IL36RN, ZFYVE26, RP2, APTX, TIMP2, SOX17, GLRA1, MSR1, CD4, CLN8, MAPK14, CYS1, USP8, TNFRSF8, MTRR, TYK2, CD79A, CLCNKA, CYP1B1, TUBA1A, HSPB1, ITPA, GCLC, TTR, MME, IDO1, KRIT1, SOD3, CD33, MED25, MTR, BIN1, FUCA1, IL17A, TAP2, HTRA1, HDAC2, GNB4, EIF2B5, CAST, ALPL, NME8, BCAP31, IGF1, PAX8, BBS12, FANCG, SEPSECS, ESR2, GHRL, HNRNPA1, SLC25A4, BACE1, NEFH, PLOD1, MUTYH, KITLG, MMP3, RXRA, TPO, ACTA1, SCGB1A1, NAGLU, PC, TMEM138, ABCA1, CCNO, FZD4, IL10, DNAH8, DNMT3A, NDUFS1, NAMPT, C19orf12, NHERF1, BAX, IDH1, TMEM237, TNC, COL11A2, FGFR4, POMT1, ATR, IFNGR2, MPI, CTNS, OPA3, NUP107, SLC19A1, B4GALT7, GPHN, SYK, HLCS, FUS, HMGCL, KIF5B, VWF, MLC1, KIF12, TNFSF13B, PSEN2, SF3B2, SIX1, LCAT, CDK2, RMND1, FCGR2A, COPA, DNAJC6, IL22, DLAT, SPTAN1, RIT1, MED13L, NDUFS7, ELN, GBE1, GUCY2D, CASP8, ALDH2, NCF4, RAB9B, DNAAF11, AGXT, SORL1, ERCC1, SLCO2A1, CLTC, MYLK, NRAS, GDF1, HJV, STAT2, NTF3, MTHFR, MCPH1, DSCAM, SLC3A1, RPA1, CHEK2, SDHAF2, ARX, RAD51C, RAG2, ADRB2, UNC45A, EDNRA, GJC2, HK1, HCK, SPP1, PLA2G4A, FANCD2, ATXN7, CHST14, PHEX, MYH6, CYP24A1, ROR2, FREM2, PIEZO2, NGF, C5AR1, SKIC3, SLC26A3, ATP1A1, GRIN2A, DCTN4, HSD3B7, CCDC39, LBP, KLF4, ANK1, F9, ADGRV1, NDRG1, CKB, EXT2, TTC8, TTPA, CSF2RA, PARK7, FAM13A, JUP, LONP1, SLX4, DCLRE1C, EGF, CD2AP, IRF4, TLR3, SHH, SYT2, GRM1, MYOC, SLC46A1, CTRC, CXCL10, SGCB, TK2, CTSF, JAG1, DNAAF1, CKM, GSTP1, SLC17A5, PEX2, SCNN1B, COQ6, CEP164, SNAI2, HARS1, GLI2, DNAJC19, CYP27B1, GCDH, BOLA3, RIGI, LAMB2, JAK1, DNAH11, ETFB, FOXM1, CCL2, F5, CHAT, FANCM, RNASEH2B, CP, SERPINE1, RARS1, MBP, TAFAZZIN, RS1, MYL3, CNGB3, CLPB, LACTB
Column: mmc2.xlsx-Sheet1-COPD-Associated_Molecular_Targets

Genes (158): MAPK1, KDR, TYMS, AKT2, MIF, PPARG, ALB, NR3C2, ADAM33, HNMT, AURKA, BMP2, ABCB1, IGF1, PGF, RXRA, CASP1, ESR1, SOD2, REN, PIK3CG, MME, CTSF, MMP13, ACADM, MAPK14, TGFBR1, CTSK, PDE4D, ANXA5, ELANE, MMP3, HSP90AB1, ACAT1, PIK3R1, PGR, FGFR1, ABCC4, HMOX1, APOA2, STAT1, FGFR2, EGFR, PPARA, OTC, MMP8, TTR, HDAC8, TTPA, TPO, MAP2K1, MTHFD1, GATM, BCHE, F10, NR3C1, ITGAL, SHBG, MAOA, GSTP1, BCL2L1, GSR, GPI, WAS, RBP4, CHIT1, CFB, FECH, CYP2C8, OAT, DHODH, HEXB, F2, F11, PDE4B, NOS3, PDE5A, TGFB2, YARS1, IGF1R, ARG1, HSPA8, INSR, SYK, ALDH2, IL4, MDM2, PTPN11, KIT, AR, RARA, GSTM1, PYGL, RARB, PAH, CASP3, MAOB, CBS, MET, MAPK8, CTSS, CYP2C9, NMNAT1, CTSB, MMP12, TNNC1, GC, NQO1, PIM1, JAK2, BACE1, GRB2, S100A9, EPHB4, ABL1, ITK, GM2A, CA2, GCK, PRKACA, ALAD, NR1H4, MMP2, EPHX2, LCN2, CDK2, F7, PARP1, GSK3B, JAK3, PDE3B, SRC, PLA2G2A, CYP19A1, SERPINA1, PSAP, LGALS3, TEK, ZAP70, CDK6, HCK, IL2, TPI1, DPP4, CTSG, DHFR, MMP9, ADAM17, ARSA, HMGCR, HSP90AA1, CHEK1, ADH1C, VDR, LCK, ERBB4, XIAP, ACE
Column: mmc3.xlsx-Sheet1-The_overlapping_targets_between_PFOS_and_COPD

Paper: PMC12454616
